Paper: PMC4248337
Gene lists read by software from the paper's tables and supplementary files (Rummagene). Names were converted to human gene symbols, whatever the organism studied; row order is not kept.

Column: MI2014-835837.nxml--Unnamed_0
Caption: these chemokines in plasma and amniotic fluid are presented, respectively, in Tables 4 and **5**  Diagnostic values of chemokines in amniotic fluidIP-10MPIF-1CXCL76CkineI-TACMCP-3MIF
Genes (6): CXCL11, CXCL10, PPBP, CCL7, MIF, CCL23
